Paper: PMC7106147
Gene lists read by software from the paper's tables and supplementary files (Rummagene). Names were converted to human gene symbols, whatever the organism studied; row order is not kept.

Column: main.nxml--Gene
Genes (10): FCER2, GSTP1, ORMDL3, GSTM1, CD14, SCGB1A1, TGFB1, ADRB2, CRHR1, TBX21
